Paper: PMC3917694
Source: Rummagene, which extracts columns of genes from supplementary tables. Genes are given as human symbols even where the study used another organism, and not in the table's order.

Column: 1471-2148-14-8.pdf-27-RAG1
Genes (7): MB, RAG2, ODC1, RAG1, MOS, GAPDH, MYC
